Paper: PMC11066462
Gene lists read by software from the paper's tables and supplementary files (Rummagene). Names were converted to human gene symbols, whatever the organism studied; row order is not kept.

Column: main.nxml-Table_7-MALAT1
Genes (8): HDAC9 SRSF1 TP53 FUS SRPK1 LMNB1 EZH2 ILF3

Column: main.nxml-Table_7-Unnamed_2
Genes (9): ZC3H7B ELAVL1 DNMT1 YBX1 PTBP1 SMAD2 HNRNPU PARP1 CPSF1

Column: main.nxml-Table_7-Unnamed_4
Genes (8): FUS HNRNPU PSPC1 SFPQ SMC1A CIZ1 YY1 RBFOX2

Column: main.nxml-Table_7-Unnamed_6
Genes (10): EIF4A3 USP7 CBX2 PTBP1 PCGF3 HDAC9 CNOT1 WTAP YBX1 HNRNPU
